Gene lists read by software from the paper's tables and supplementary files (Rummagene). Names were converted to human gene symbols, whatever the organism studied; row order is not kept.

Genes (136): ABCA12, ADAMTS17, ADAP2, ADGRF5, AKR1C3, AKR1C4, ANO4, AP1B1, APPBP2, ARFGEF3, ARHGAP10, ARIH1, ASCL1, ATG10, ATP12A, BACH1, BARD1, BCAR1, BCL11B, BICD2, BMP5, CACNA1D, CACNA1E, CCL28, CCNDBP1, CHRM2, CLN8, CNOT12, CNTNAP4, CORO1C, CPB1, CTDSPL2, CWC22, CYP4F2, CYP7B1, DCDC1, DDIT4L, EHF, ELF1, EMB, ENPP2, EPB42, ETV3, EYA2, F11, F13A1, FBN1, FGGY, FLT4, GALNTL5, GLT1D1, GPR12, GRK7, HACE1, HFM1, IGF1, ITPRID2, KALRN, KANSL1L, KCNAB1, KIFAP3, LCMT1, LINGO2, LNX1, LPCAT1, LRBA, LRRC55, LSM14A, LY6E, MAPK4, MEP1A, MLLT10, MOB3B, MTMR3, MTNR1A, NCBP3, NELL2, NKAIN1, NPHP1, OTOG, PAH, PANX1, PAPOLA, PBX1, PCDH15, PGM2L1, PLPPR5, PPP1R12A, PPP1R1C, PPP1R9A, PRKG1, PRKN, PTN, PTPRR, QSER1, RAB3C, RCAN2, REEP1, REG4, RNF144B, RNF157, RSPO3, SAP130, SBF2, SEL1L2, SH3RF3, SHLD1, SLC6A15, SLC8A3, SLCO5A1, SMAD6, SNTG1, SOX6, SPNS3, SRGAP1, STAU1, SUSD4, SUZ12, SYNE2, TBCD, TIGIT, TLR5, TMEM117, TNFRSF21, TOP2B, TOX, TPST2, TRAPPC9, TSPAN8, TTC7B, TYR, VOPP1, VPS8, VRK1, VWC2L, WASF3
Column: 12864_2020_7035_MOESM5_ESM.xlsx-Planilha1-Unnamed_4
Caption: the within-population de-correlated composite of multiple signals (DCMS) statistic [20] (Fig. 3, Additional file **5**)  Additional file 5. Annotated candidate sweep regions for the within-population statistic retrieved from the top 1% of the empirical distribution generated by the DCMS statistic

Genes (144): AKAP12, AKAP5, ANGPTL3, ANK3, APBB1IP, ARAP2, ARHGAP10, ARHGAP11A, ARHGAP12, ARHGAP18, ARHGAP20, ARHGAP21, ARHGAP22, ARHGAP24, ARHGAP27, ARHGAP28, ARHGAP39, CAMK1, CAP2, CCN2, CCN4, CD48, CHRNA10, CHRNA5, CHRNA6, CHRNB3, CHRNG, CSNK2B, DLC1, DTHD1, EDARADD, FYB1, GABRR3, GAPVD1, GAS6, GRK1, GRK4, GRK6, GUCY2C, HIVEP2, IMPA2, INPP1, INPP4B, INPP5B, IQGAP3, LANCL1, LANCL2, LNPEP, LVRN, LYVE1, MAGI3, MYO10, NCOA5, NDRG1, NDRG2, NDRG4, OR51A7, OR51D1, OR51E2, OR51F2, OR51I1, OR51Q1, OR51S1, OR52B2, OR52B4, OR52B6, OR52E4, OR52E8, OR52H1, OR52I2, OR52K1, OR52K2, OR52M1, OR52N2, OR52W1, OR56B4, PDE10A, PDE11A, PDE1C, PDE3B, PDE4C, PDE5A, PDE6A, PDE6B, PDE9A, PDPN, PKN1, PLA2R1, PLEKHH3, PLPPR4, PPP2R5C, PRKAB2, PRKN, RADIL, RASAL2, RASSF1, RASSF3, RASSF4, RASSF6, RASSF7, RASSF8, RASSF9, RHPN1, RIN1, RIN2, RPS6KC1, RPS6KL1, RREB1, RTKN, SAG, SALL4, SARM1, SH2B1, SH3BP1, SIGIRR, SLC39A12, SNX27, SOX8, SPARCL1, SRGAP1, SRGAP2, SRGAP3, STARD13, STOML3, SYDE1, SYDE2, TENM3, TGFBRAP1, THBD, TICAM1, TOM1L1, TRAF6, TRH, TRHDE, TRIM13, TRIM38, UCN, UNC5B, UNC5CL, UNC5D, VOPP1, ZNF516, ZNF536, ZNF831
Column: 12864_2020_7035_MOESM3_ESM.xlsx-Planilha3-Unnamed_1
Caption: of 1189 genes were described within variants with high consequence on protein sequence and 7**3**  Additional file 3. Gene Ontology (GO) terms and Kyoto Encyclopedia of Genes and Genomes (KEGG) pathways analysis enriched (p < 0.01) based on deleterious variants (SIFT score < 0.05) set of genes

Genes (7): ADAMTS17, KCNAB1, NFU1, OTOG, PCYOX1, VRK1, YAF2
Column: 12864_2020_Article_7035.nxml--Genes
Caption: homozygosity (ROH) hotspots and the putative sweep regions retrieved from the DCMS statistics (Table **2**)  Gene annotation and reported QTLs for the shared genomic regions between runs of homozygosity (ROH) hotspots and the putative sweep regions retrieved from the within-population and cross-populations DCMS statistics–EPHA6, ARL6KCNAB1OTOGCDH16, RRADADAMTS17VRK1YAF2ANTXR1, GFPT1NFU1PCYOX1RANBP3L, NADK2NME3, MRPS34

Genes (118): ADAMTS19, ADAMTSL3, ADCYAP1, ADGRB1, ALG6, ANTXR1, ARHGAP24, ARID5A, ATG2B, B4GALT5, BLTP3A, BRD1, C6, CAMKMT, CARMIL1, CCN1, CHD7, CHST11, CNMD, COL25A1, CSMD3, CTNNA3, CYP27C1, CYP3A5, DDR2, DISP3, DNAAF10, DNAH3, DNAJC13, DPY19L1, DPYSL2, EAF2, EDIL3, EIF2AK3, ERCC4, FAF1, FAXC, FHIP2A, FIP1L1, FRAS1, GARNL3, GFPT1, GIMAP7, GLCCI1, GML, GPM6A, GZMB, HEG1, ICA1, KCNB2, KIF21B, LARGE1, LRRK2, M1AP, MALL, MAP3K9, MAP4K3, MAPK10, METTL25, MIB1, MORC1, MORC3, MRTFB, MYLK4, MYSM1, NFKBIA, NFU1, NHLRC2, NPBWR1, NPSR1, OCA2, OTUD7A, PAG1, PALLD, PCNP, PCYOX1, PDHX, PDSS2, PKIB, PPP2R3A, PRDM14, PRKD3, PRKN, PTPRQ, QPCT, RAB2A, RAB38, RBMS1, RCOR1, RGS6, ROR1, SBSPON, SLC22A23, SLC27A6, SLC5A7, SLC8A1, SLCO2A1, SMAD1, SNAP91, SNTB1, SPSB1, STXBP6, SULT1C3, TERF1, THAP12, THUMPD2, TRPA1, TSNARE1, TSPAN11, TTC23, TTC29, TXNDC9, UBE2U, UBE2W, VRK2, WDR36, XRCC4, YPEL5
Column: 12864_2020_7035_MOESM6_ESM.xlsx-Planilha1-Unnamed_4
Caption: of the empirical distribution revealed 503 putative sweep regions comprehending 242 genes (Additional file **6**)  Additional file 6. Annotated candidate sweep regions for the cross-population statistic retrieved from the top 1% of the empirical distribution generated by the DCMS statistic

Paper: PMC7488563
